Gene lists read by software from the paper's tables and supplementary files (Rummagene). Names were converted to human gene symbols, whatever the organism studied; row order is not kept.

Genes (31): ADCYAP1 ANKRD33 BEGAIN BRSK2 C5orf63 CC2D2A COL18A1 CTNNA3 DOK5 EPB41L1 EPCIP ESM1 FEZ1 FOXJ3 FSCN2 GCLC INPP5A LRRC34 MCEE OXT PARD3 PLD6 SLC38A11 SLC39A13 SORBS2 SPON1 TMEM52B TPPP TRMO USP49 ZNF595
Column: 41398_2021_1608_MOESM1_ESM.docx-2-Gene_Name1
Caption: All samples passed the quality control checks (see **Supplementary Material**)  Supplementary Material

Paper: PMC8604994
